Paper: PMC7797537
Gene lists read by software from the paper's tables and supplementary files (Rummagene). Names were converted to human gene symbols, whatever the organism studied; row order is not kept.

Column: ijmsv18p0792.nxml--Gene
Caption: GAPDH was served as the internal control. The used primers were listed in Table **1**  Primers used for qRT-PCROLFM4ReverseIGF2BP3CLDN1MMP1GAPDH
Genes (5): CLDN1, GAPDH, IGF2BP3, MMP1, OLFM4
